Gene lists read by software from the paper's tables and supplementary files (Rummagene). Names were converted to human gene symbols, whatever the organism studied; row order is not kept.

Genes (13): ADAMTS5 CCL2 FGF2 GUSB IDO1 IL10 IL2 IL6 MMP13 PPIA SOX2 TBP YWHAZ
Column: 13287_2021_2624_MOESM1_ESM.docx-1-Gene
Caption: and leukocyte populations were characterized using the gating hierarchy as shown in Additional file **1**  Additional file 1. Table S1. Antibodies used for flow cytometry assays. Table S2. Haplotype analysis shows mis-matched ELA. Table S3. Accession numbers for genes used in NanoString assays. Figure S1. Flow cytometry gating scheme for lymphocytes. Figure S2. Flow cytometry gating scheme for MSCs. Figure S3. CD4-/CD8-/CD21-/CD25- PBMCs are shown at days 3 and 5 of co-culture with MSCs. Figure S4. MSC survival with complement. MSC survival was not significantly different between cells cultured in active or inactivated complement except for the MHC II-high MSC group which showed a 3% decrease in viability with active complement as compared to inactive complement. Figure S5. Day 3 catabolic gene expression in MSC and PBMC co-cultures. Mean MSC RNA copy number is listed in blue. Mean PBMC RNA copy number is listed in orange. Figure S6. Day 5 catabolic gene expression in MSC and PBMC co-cultures. Median MSC RNA copy number is listed in blue. Median PBMC RNA copy number is listed in orange. Figure S7. Day 3 anabolic gene expression in MSC and PBMC co-cultures. Median MSC RNA copy number is listed in blue. Median PBMC RNA copy number is listed in orange. Figure S8. Day 5 anabolic gene expression in MSC and PBMC co-cultures. Median MSC RNA copy number is listed in blue. Median PBMC RNA copy number is listed in orange. Figure S9. Inflammatory gene expression is shown for PBMCs in culture with MSCs, PBMCs alone, or PBMCs with activation media. Median RNA copy number of inflammatory genes expressed by PBMCs in shown. Cultures of 1 MSC:1 Lymphochyte and control MSCs (no lymphocytes) are shown. PBMCs cultured with universal blood donor MSCs had higher levels of inflammatory gene expression as compared to those cultured with autologous MSCs in 5 of 10 genes examined

Paper: PMC8588742
